Paper: PMC10040807
Source: Rummagene, which extracts columns of genes from supplementary tables. Genes are given as human symbols even where the study used another organism, and not in the table's order.

Column: DataSheet_1.docx-1-mRNA
Caption: Specific primers ( **Table S2**)  Click here for additional data file
Genes (11): CCL1, CCL2, CCL3, CD4, CD8A, CXCL9, HAVCR2, IL17A, IL1B, IL6, TNF
